Paper: PMC6395673
Gene lists read by software from the paper's tables and supplementary files (Rummagene). Names were converted to human gene symbols, whatever the organism studied; row order is not kept.

Column: 41598_2019_Article_39220.nxml--Gene_Condition
Genes (8): FOXO4, GBP1, HMGB1, IFITM1, IFNB1, ISG15, OAS2, STAT1

Column: 41598_2019_39220_MOESM2_ESM.xlsx-Table_S1-Table_S1_Differentially_expressed_probes_in_the_whole_cell_at_7h_post-infection
Caption: sets needed to be significant (adjusted p-value < 0.05) after Benjamin-Hochberg correction (Supplementary Tables **S1**)  Tables S1, S2, S3, S4, S5, S6, S6, S7, S8, S9
Genes (164): ABCD3, ABRAXAS2, ADI1, AMMECR1, ANGPTL2, ANTKMT, AQP3, ARG1, ARID5B, ATF7IP, ATM, BAG4, BCL2L2, BCL7A, BLCAP, CACNB4, CAMK2D, CASP1, CAST, CBL, CCDC120, CCDC6, CCPG1, CD200, CD47, CD86, CDC42BPA, CDH24, CDK6, CLDN6, CRH, CSKMT, CTTNBP2NL, CYBRD1, DCAF13, DEPTOR, DESI2, DGKQ, DKC1, DMPK, EIF2AK2, ELK4, EPB41L3, EPHA7, ETV3, EVL, EXOSC3, FAM149B1, FAM199X, FGD4, FNDC3B, FOS, FRS2, FUS, GBP1, GCH1, GEMIN6, GGPS1, GHITM, GK, GLOD4, GNAQ, HEATR1, HERC5, HERC6, HIPK1, HNRNPUL2, HPF1, HYAL3, IFI44L, IFIT1, IFITM1, IFT122, IFT43, IRAK3, ISG15, ISG20, ITSN1, KCTD17, KIF26B, KLHDC2, KRT75, LGALS9, LIMS1, LRRK2, MAPK9, MATN4, MBNL1, MBNL3, MDM2, MED26, MEF2A, METTL25B, MITF, MLLT10, MRPS27, MT-ND4, MX1, MX2, MYCBP2, MYO1E, MYO5A, NASP, NOP14, OAS2, PABPC1, PAPOLA, PDCD11, PDHB, PFKFB1, PIAS1, PLXDC2, POP5, POU2F1, PPCDC, PPP4R3B, PRRX2, PSMC1, PTBP3, PTPN11, PTRH2, PTTG1, PZP, RASA2, RB1CC1, RBM8A, RBMS1, RDX, RPA1, RSRC2, SCAPER, SCRN2, SDSL, SERGEF, SERPINE2, SESN3, SH2D1A, SLC39A14, SLC8B1, SMAD2, SND1, SNRPD1, SOD2, STAT1, STAU2, STRN, TADA2A, TENM3, THOC3, THRB, TMED1, TMEM106B, TMEM126A, TMEM59, TRA2B, TXNRD1, U2AF1, USF3, UTP18, UXS1, VMP1, WDR77, XAF1, ZFTRAF1

Column: 41598_2019_39220_MOESM2_ESM.xlsx-Table_S2-Table_S2_Differentially_expressed_probes_in_the_whole_cell_at_10h_post-infection
Caption: sets needed to be significant (adjusted p-value < 0.05) after Benjamin-Hochberg correction (Supplementary Tables **S1**)  Tables S1, S2, S3, S4, S5, S6, S6, S7, S8, S9
Genes (893): AAGAB, ABCB7, ABCB8, ABCD3, ABRAXAS2, ACAA2, ACACA, ACAD11, ACADL, ACADSB, ACAT1, ACTL6A, ACVR1, ACVR2A, ACYP1, ADAR, ADH5, ADSS2, AFF4, AIMP1, AKAP13, AKIRIN1, ALB, ALDH1B1, ALDH2, AMHR2, AMMECR1L, ANGPTL2, ANKDD1A, ANKEF1, ANKH, ANKRD40, ANKRD46, ANP32A, ANP32B, ANPEP, ANTXR1, ANXA1, ANXA4, ANXA5, ANXA7, AP1G1, AP3M1, APIP, APOOL, AREG, ARFGAP3, ARGLU1, ARHGAP15, ARL1, ARL6, ARL6IP5, ARL6IP6, ARL8A, ARL8B, ARPP19, ARV1, ASAP3, ASXL2, ATG3, ATP2A2, ATP2C1, ATP5PB, ATP6AP2, ATP6V1C1, ATP6V1G1, AUH, AUTS2, B4GALNT2, BASP1, BBIP1, BBS4, BCAS2, BCCIP, BCL10, BCL2L2, BCL6, BCL7A, BCR, BHLHE41, BICD2, BKGD, BLOC1S2, BMPR2, BPNT2, BRCC3, BRD7, BTG3, BZW1, C11orf58, C15orf40, C1GALT1C1, C4orf33, C5orf15, C6orf62, CA11, CA12, CACNB3, CACNG1, CACYBP, CALU, CAMLG, CASP10, CAST, CAT, CAV3, CBL, CC2D1A, CCDC17, CCL17, CCL4, CCL5, CCL8, CCT2, CCT6A, CCT8, CCZ1, CD101, CD200, CD3D, CD9, CDC14A, CDC16, CDC26, CDC50A, CDH13, CDH2, CDH20, CDH22, CDH23, CDH9, CDK11B, CDK7, CDK8, CDT1, CDV3, CELF2, CFAP126, CFAP298, CFDP1, CFH, CHMP5, CHRNB1, CIRBP, CITED2, CLDN15, CLDN6, CLDND1, CLHC1, CLPS, CMAS, CMPK2, CNBP, CNNM4, COA6, COL15A1, COL18A1, COL5A1, COPB1, COPB2, COPS4, COPS5, CPOX, CRH, CRLF3, CRLS1, CRY1, CSGALNACT1, CSMD2, CSNK1A1, CSTF2T, CTBP2, CTNNB1, CTSC, CTSK, CTSS, CUEDC1, CWC15, CXCL10, CXCL12, CYB5A, CYBB, CYCS, CYP21A2, CYP51A1, CYP7A1, DAAM2, DCAF1, DCAF13, DCAF6, DDX1, DDX20, DDX55, DENND10, DENND1A, DENR, DES, DESI2, DHRS7, DHX15, DHX58, DIMT1, DIP2B, DLAT, DLD, DLGAP1, DMPK, DMRTC2, DMTN, DNAAF6, DNAJA2, DNAJB11, DNAJC1, DNAJC19, DNAJC8, DNAJC9, DOP1A, DPH3, DPM1, DST, DUSP11, DYNC1H1, EAPP, EBAG9, ECHDC1, EED, EEF1AKMT2, EEF1E1, EEF2, EFCAB8, EFNB2, EIF2AK2, EIF2D, EIF2S1, EIF2S2, EIF3E, EIF3M, EIF4A2, EIF4EBP2, ELK4, ELMO1, ELOC, EMC3, EMC4, ENPP1, ENTPD7, EPCAM, ERGIC2, ERLIN2, ERMP1, ETFA, ETFDH, ETV7, EVI2B, EXD2, EXOC1, EXT1, F10, FAIM2, FAM131B, FAM204A, FAM217B, FAM221B, FAM227B, FANCE, FARSB, FBLN5, FBXO39, FCHO2, FEZ2, FGL2, FHIT, FIG4, FIGNL2, FKBP3, FLNA, FLNB, FLRT3, FLT1, FNDC3B, FOXO3, FOXR1, FRZB, FUCA2, FUT8, FYN, G3BP2, GAK, GALK2, GALNT11, GAPVD1, GAREM1, GBP1, GCSH, GDF5, GHITM, GJA5, GLO1, GLOD4, GLT8D1, GLT8D2, GNA12, GNAS, GNG10, GNL2, GPATCH4, GPC5, GPHN, GPR26, GPR63, GPX3, GREB1L, GRK3, GSKIP, GTF2E2, GTPBP8, GUCY1B1, HAT1, HAUS1, HAUS2, HBS1L, HEATR5B, HECW2, HELZ, HERC2, HERC5, HERC6, HEXIM1, HHATL, HIGD1A, HIPK1, HIPK2, HIRIP3, HLCS, HMGB1, HMGCS1, HMGN1, HMGN3, HMGN4, HNRNPA0, HNRNPA2B1, HNRNPF, HNRNPH2, HNRNPK, HNRNPM, HNRNPU, HNRNPUL1, HOXB13, HP, HPF1, HPRT1, HRH1, HSD17B4, HSDL2, HSH2D, HSP90AA1, HSPA9, HSPD1, HTATSF1, IARS2, IDH1, IDH3A, IFI44, IFIH1, IFIT1, IFIT2, IFIT5, IFITM1, IFNB1, IFNGR1, IFT57, IGFBP6, IGSF21, IK, IL17RE, IL18, IL21R, INA, INHA, INSYN2B, INTS7, IREB2, IRF7, IRS1, ISG15, ISG20, ITFG1, ITGAD, ITGAV, ITM2B, IVNS1ABP, KAT2A, KATNBL1, KCNE2, KCNJ5, KCNN1, KCTD18, KCTD19, KCTD6, KHDC4, KHDRBS3, KIAA1143, KIAA1549, KIDINS220, KIF26B, KIFBP, KLF1, KLF6, KLHDC2, KMT5A, KRT75, KRT8, KSR1, KYAT3, LACTB, LAMA1, LAMTOR3, LCA5L, LGALS9, LHFPL1, LIF, LIMCH1, LIMS1, LINGO4, LLPH, LMBRD1, LMO2, LRP1, LRRC4C, LRRC58, LRRC75A, LTA, LTBP3, LXN, LYPLA1, LYRM2, LYSET, LYZ, MAEL, MAGOH, MARK3, MARK4, MATN4, MBNL1, MCEE, MCFD2, MCU, MDGA1, MDH1, ME2, METTL15, METTL5, METTL8, MFF, MGAT2, MIOS, MITF, MIX23, MLN, MLXIP, MMAA, MMRN2, MOAP1, MOCS3, MORF4L2, MOSPD1, MPLKIP, MRC2, MRPL15, MRPL3, MRPL33, MRPL42, MRPL47, MRPS14, MRPS18C, MRPS22, MRPS28, MRPS30, MRPS31, MSL1, MSMO1, MSR1, MT-ATP6, MT-ATP8, MT-CYB, MT-ND2, MT-ND3, MT-ND4, MT-ND4L, MT-ND5, MT-ND6, MTERF3, MTRF1, MTX2, MUC20, MX1, MX2, MYH9, MYLK, MYOC, MYOT, N4BP2L2, NAA35, NARS1, NAV2, NCAPG, NCK1, NCKAP5L, NCR3, NDUFAF2, NDUFB3, NDUFC1, NDUFS6, NECTIN3, NETO2, NFATC2, NFKB2, NFYB, NHSL1, NIPSNAP2, NIPSNAP3A, NKX2-2, NLK, NMT1, NPEPPS, NPM1, NPTN, NR2F2, NRBF2, NRCAM, NRXN2, NSA2, NT5C2, NTS, NUDCD2, NUDT9, NUS1, OAS1, OAS2, OAT, OAZ3, OLA1, OLR1, OSBPL7, OSGIN2, OSTF1, OTULINL, P2RX1, P2RY1, P2RY4, P4HA1, PABIR2, PABPN1, PAFAH1B1, PAPOLA, PAPOLB, PAPSS1, PARP1, PARP12, PARP14, PARP2, PARP9, PBDC1, PCBP2, PCYOX1, PDCD5, PDGFC, PDHB, PDIA3, PDLIM5, PDZRN4, PEX11A, PFAS, PFDN2, PFDN4, PFKFB1, PGRMC2, PHOSPHO2, PHYH, PHYHIPL, PIK3AP1, PIK3R6, PITPNM1, PKHD1, PLA2G2A, PLA2G6, PLAG1, PLEKHD1, PLGRKT, PLPP6, PLPPR4, PLPPR5, PML, PNCK, PNLIP, PNO1, PODN, POLR3GL, POMP, PON1, PON2, POU2F1, PPIL3, PPP1CC, PPP2CB, PPP2R5A, PPP2R5C, PRDX3, PRKAR1A, PRKAR2A, PRPF18, PRPF3, PRXL2A, PSMA1, PSMA3, PSMC1, PSMC6, PSMD1, PSMD14, PSMD6, PSMD7, PTBP3, PTCD3, PTGES3, PTP4A1, PTPN2, PTPRA, PTPRR, PTS, PYGM, PZP, R3HDM2, RAB13, RAB1B, RAB28, RAB2A, RAB37, RAB3IP, RAB4A, RABGGTB, RAD23B, RALBP1, RAP1B, RAPGEF2, RARG, RARS1, RASL11B, RBM4B, RBMS1, RBMX2, RBP4, RBPJ, RCBTB2, RCHY1, RCN2, RDH11, RECQL4, REEP5, REXO2, RFXAP, RHOT2, RHPN2, RIDA, RIGI, RIOK2, RMDN1, RMND1, RMND5A, RNASE4, RNF103, RNF146, RNF170, RNF213, RNF7, RNF8, RPAP1, RPAP2, RPF1, RPL5, RPN2, RPS6KC1, RRS1, RTN4, RTN4IP1, RUFY1, RUFY4, RWDD1, SAP30, SAP30L, SAV1, SBNO1, SCAPER, SCCPDH, SCD, SCIN, SCML2, SCNN1A, SDC1, SDC2, SDE2, SDHAF4, SDHB, SDHD, SEC11C, SEC14L2, SEC23B, SEC24A, SEPHS2, SERBP1, SERPINA6, SERPINE2, SERPING1, SERPINI1, SESN3, SETX, SF3B1, SH2D5, SHROOM2, SIAE, SKIC8, SLC16A10, SLC22A16, SLC23A1, SLC25A4, SLC25A46, SLC32A1, SLC39A11, SLC45A2, SLC49A4, SLC4A1AP, SLC52A3, SLC8B1, SLC9A6, SLIRP, SLIT3, SLMAP, SMAD7, SMARCE1, SMIM13, SMIM19, SMN1, SMS, SNAPC5, SNRNP27, SNRPD1, SNRPE, SNW1, SNX1, SNX30, SNX5, SPACDR, SPAG1, SPATA31F1, SPCS3, SQLE, SRGN, SRP19, SRP9, SRSF4, SSB, SSBP1, SSBP2, SSR3, ST13, ST7L, STAMBP, STAT3, STIM2, STK33, STMN2, STX7, SUCLA2, SUMO1, SUMO2, SUN1, SWAP70, SYNCRIP, TADA1, TADA2A, TAF11, TAF15, TAF7, TASL, TBC1D4, TBCA, TBL1X, TCEA1, TCEAL1, TCN1, TCP1, TCP11L2, TDP2, TECTA, TENM3, TEX44, TGFB1, THOC7, THUMPD2, THUMPD3, TIAL1, TICAM2, TIMM8A, TLN1, TLR4, TMBIM6, TMCO1, TMED10, TMED2, TMEM167A, TMEM177, TMEM184C, TMEM223, TMEM39A, TMEM70, TMEM86B, TMEM98, TMPO, TMPRSS6, TNF, TNFAIP6, TNFSF10, TNNC2, TNNI1, TNS2, TOMM40L, TP53INP1, TPD52, TPM1, TPP2, TPRKB, TRA2A, TRA2B, TRAK1, TRANK1, TRIM66, TRIM68, TRIP4, TSPYL1, TTC13, TTC39C, TULP1, TVP23B, TXNDC9, TXNRD1, UBA3, UBE2H, UBE2I, UBE2V2, UBLCP1, UBP1, UBR4, UCHL3, UGP2, UGT1A3, UIMC1, UQCRB, USF3, USP18, UTP3, VARS1, VASN, VBP1, VPS37A, VPS45, VTA1, WBP11, WDR41, WFIKKN2, WNK1, WNT7A, XAF1, XCR1, YIPF5, YME1L1, YWHAB, ZAP70, ZBP1, ZBTB17, ZBTB3, ZC3H7A, ZC3HAV1, ZDHHC17, ZFAND5, ZFP30, ZFYVE26, ZFYVE27, ZNF114, ZNF322, ZNF445, ZNF7, ZNF750, ZNFX1, ZZZ3

Column: 41598_2019_39220_MOESM2_ESM.xlsx-Table_S3-Table_S3_Differentially_enriched_probes_in_the_RISC_compartment_at_7h_post-infection_Only_probes_with_adjusted_p-value_0_05_are_presented
Caption: sets needed to be significant (adjusted p-value < 0.05) after Benjamin-Hochberg correction (Supplementary Tables **S1**)  Tables S1, S2, S3, S4, S5, S6, S6, S7, S8, S9
Genes (1214): AASDHPPT, ABCA7, ABCE1, ABHD17B, ABHD17C, ABI1, ABI3BP, ACACA, ACADL, ACADM, ACBD6, ACO2, ACOT13, ACP5, ACRBP, ACSL1, ACSL3, ACSS2, ACTR3B, ACTRT2, ACYP1, ADSS2, AEBP1, AFF4, AGBL1, AGFG1, AGPAT5, AHCTF1, AHNAK, AKAP4, AKIRIN1, ALCAM, ALDH2, ALDH5A1, ALG14, ALG2, AMD1, AMH, AMMECR1, ANAPC5, ANKRD44, ANKRD46, ANKRD49, ANO6, ANP32B, ANXA1, ANXA4, ANXA7, AOX1, AP1S2, AP3B1, AP3M1, AP5M1, APBB1, APBB1IP, APIP, APOOL, APPBP2, AR, ARCN1, ARFGAP3, ARFIP1, ARGLU1, ARHGAP18, ARL1, ARL6IP5, ARL6IP6, ARL8B, ARMC1, ARNT, ARPP19, ARV1, ASAH1, ASAP3, ASB13, ASPDH, ASPH, ASXL1, ASXL2, ATAD1, ATF6B, ATG3, ATG4A, ATN1, ATP1B1, ATP2B1, ATP2C1, ATP7B, ATXN3, AZIN1, B2M, B3GALT1, BACH1, BAG6, BASP1, BAZ1A, BBIP1, BBS4, BCAS2, BCCIP, BCL10, BCL6, BHLHE41, BICD2, BIRC6, BKGD, BLNK, BLOC1S2, BLTP2, BLZF1, BMPR1A, BMPR2, BMS1, BNIP3L, BRCC3, BRD1, BRD10, BRD7, BSCL2, BTBD1, BTC, BZW1, C11orf58, C15orf40, C1D, C1GALT1C1, C21orf91, C2CD3, C4orf33, C5orf15, C6orf62, CA3, CA8, CACYBP, CALM1, CAMLG, CANX, CAP1, CAPRIN1, CAPZA1, CAPZB, CARD6, CASP14, CASP4, CAST, CBFA2T3, CBL, CBR4, CC2D1A, CCDC25, CCDC59, CCDC82, CCDC90B, CCDC93, CCER1, CCL17, CCN5, CCNB1IP1, CCNC, CCNG1, CCNYL1, CCPG1, CCSER2, CCT2, CCT6A, CD164, CD2, CD36, CD79B, CD86, CD8B, CDC27, CDC40, CDC50A, CDC5L, CDK7, CDKL3, CDKN2A, CEACAM19, CEBPG, CEBPZ, CELF2, CEP126, CEP350, CETN3, CFAP298, CFAP36, CFDP1, CGRRF1, CHCHD3, CHD3, CHD7, CHMP3, CHMP5, CHN2, CHRNA9, CLASP2, CLCN6, CLDN11, CLDN15, CLEC2B, CLEC4F, CLPX, CMAS, CMIP, CNBP, CNIH1, CNIH4, CNNM2, CNNM4, CNOT6L, CNOT7, CNTROB, COA6, COG4, COPB1, COPG2, COPS5, COQ10B, COX16, COX7A2L, CPOX, CREG1, CRK, CRLS1, CROT, CRY1, CSDE1, CSE1L, CSMD2, CSNK1A1, CTBP2, CTDSPL2, CTRL, CTSC, CTSK, CTSS, CTTNBP2NL, CUL1, CUL2, CUL3, CWC15, CXCL8, CYB5A, CYBB, CYCS, CYP11A1, CYP19A1, CYP51A1, DCAF1, DCAF6, DCPH1, DCTN1, DCUN1D1, DDHD1, DDX1, DDX17, DDX18, DDX20, DDX39B, DDX3X, DDX46, DDX55, DDX60, DECR1, DEK, DENND10, DENND1A, DENND4C, DENR, DEPDC5, DERA, DGCR8, DHCR24, DHRS7, DHX15, DHX29, DHX40, DIMT1, DKC1, DLD, DMD, DMGDH, DMXL1, DMXL2, DNAAF10, DNAH10, DNAI3, DNAJA2, DNAJB11, DNAJB9, DNAJC19, DNAJC2, DNAJC24, DNAJC3, DNAJC9, DNTTIP2, DOCK1, DOCK11, DOCK8, DPH3, DPM1, DPYD, DR1, DTD1, DVL3, DYM, DYNC1I2, DYNLT3, DYSF, EAPP, EBAG9, ECHDC1, ECPAS, EEF1AKMT2, EEIG1, EFHC1, EIF2S1, EIF2S2, EIF3A, EIF3E, EIF3H, EIF3J, EIF3M, EIF4A2, EIF4E, EIF4G2, EIF4H, ELK1, ELOA, ELOC, ELOVL7, EMC2, EMC3, EMC4, EMID1, EML4, EML5, ENPP1, ENPP2, ENTPD1, EPAS1, EPB41L1, EPB41L3, EPCAM, EPS8, ERCC3, ERLEC1, ERO1B, ESD, ETF1, ETFA, EVI2A, EVI2B, EXOC1, EXOC2, EXT1, F8, FAM111B, FAM120A, FAM133B, FAM13B, FAM149B1, FAM151B, FAM204A, FANCF, FASN, FBXL3, FBXL5, FCMR, FEZ2, FGD4, FGF10, FGF14, FGF18, FKBP3, FKBP5, FLI1, FLT3LG, FMO3, FN1, FN3KRP, FNBP1, FNDC3B, FNDC5, FNTA, FOXA1, FOXO4, FRG1, FTCD, FTSJ3, FUCA2, FUNDC1, FUT8, FXR1, G3BP2, GABARAPL1, GABPB2, GALK2, GALM, GALNT1, GANC, GATA5, GBP1, GCLM, GGH, GGNBP2, GGPS1, GGTA1, GHITM, GLO1, GLOD4, GLT8D1, GLT8D2, GLTP, GLUD1, GLYR1, GMNN, GNAS, GNG10, GNL2, GNL3, GNPDA2, GNPNAT1, GOLGB1, GOLM1, GOPC, GORASP2, GPHN, GPM6B, GPNMB, GPX8, GRK3, GRK7, GRSF1, GSE1, GSKIP, GSPT1, GTF2A2, GTF2E2, GTPBP8, GUCY1B1, HAT1, HAUS1, HBS1L, HCN3, HDAC2, HDGFL3, HDLBP, HEATR1, HECTD1, HECTD4, HERC2, HERC4, HEXIM1, HIGD1A, HMGB1, HMGCS1, HMGN1, HMGN3, HMGN4, HMMR, HNF4A, HNMT, HNRNPA2B1, HNRNPA3, HNRNPF, HNRNPH1, HNRNPH2, HNRNPK, HNRNPU, HPF1, HPRT1, HSD17B4, HSDL2, HSP90AA1, HSP90B1, HSPA13, HSPA9, HSPD1, HSPE1, HSPH1, HTATSF1, HTR3A, HUWE1, IARS1, IBTK, ID2, IDE, IDH1, IDH3A, IFIT2, IFIT3, IFNGR1, IFT57, IFT80, IGF1R, IGLL5, IK, IKZF5, IL1A, IL1RAPL2, IMPA1, ING3, INHA, INPP4A, INPP5F, INSIG1, INTS3, INTS4, INTS6, INTS8, IRAK4, IREB2, ISG15, ITCH, ITFG1, ITGA2, ITGA2B, ITGA9, ITGB1, ITM2B, ITPR1, ITSN2, JADE1, JAK3, JAML, KANSL1, KAT2A, KAT7, KATNIP, KBTBD3, KCNIP4, KCNK6, KCNN2, KDM5B, KDM5C, KHDRBS1, KHSRP, KIAA1143, KIAA1671, KIF5B, KIFBP, KIZ, KLC4, KLF12, KLF9, KLHDC8A, KLHL7, KPNA3, KRR1, LACTB, LACTB2, LAD1, LAMB3, LAMP2, LAMTOR3, LAMTOR5, LARP4, LGALS13, LGALS8, LGI3, LIG3, LIMD1, LIN7B, LINGO1, LIPC, LMAN1, LMBRD1, LMO4, LNPK, LNX1, LOX, LRP6, LRRC14, LRRK1, LRRK2, LSM5, LTBP4, LXN, LY96, LYAR, LYPLA1, LYRM2, LYZ, LZIC, MACF1, MAGOH, MAGOHB, MAGT1, MAK16, MAML2, MAP2K4, MAP3K6, MAPK4, MAPK6, MAPRE1, MASP1, MBIP, MCEE, MCMBP, MCUR1, MDH1, ME2, MED1, MED13, MED13L, MED21, MED4, MED6, MEGF9, MEIS1, METAP2, METTL5, METTL8, MFAP1, MFF, MGAT2, MID1, MIOS, MIX23, MKI67, MLPH, MLXIP, MMP2, MMP23B, MMS19, MMUT, MOB4, MOSPD1, MPC2, MPHOSPH8, MRC1, MRPL1, MRPL3, MRPL30, MRPL33, MRPL42, MRPL47, MRPS10, MRPS18C, MRPS26, MRPS30, MRPS31, MS4A6A, MSMO1, MSR1, MSRB3, MT-CO1, MT-CO3, MT-CYB, MT-ND2, MT-ND4, MT-ND4L, MT-ND5, MT-ND6, MTDH, MTERF3, MTFR1, MTHFD1, MTRF1, MUC16, MUSK, MYCBP, MYO5A, MYO6, MYOF, N4BP2L2, NACA, NAMPT, NARS1, NAV2, NCK1, NCKAP1, NCOA7, NCOR1, NDFIP1, NDUFA12, NDUFB3, NDUFC1, NEDD4L, NEK7, NEMF, NFATC4, NFU1, NFYB, NGLY1, NHSL1, NIN, NIPBL, NIPSNAP2, NIPSNAP3A, NKAP, NKAPD1, NLGN3, NLK, NOP58, NPL, NPM1, NPRL2, NPTN, NR1H4, NRBF2, NRIP3, NT5C2, NTNG1, NUCB2, NUDCD2, NUDT9, NUMB, NUP133, NUP214, NUS1, OAS2, OAT, OCLN, OLA1, OPTN, OR4F21, OR5V1, OSTF1, P2RY1, P2RY14, P4HA1, PABPC1, PACSIN2, PAGR1, PAPOLA, PAPSS1, PAQR4, PARD6B, PARP10, PARP12, PCDH17, PCED1A, PCF11, PCMT1, PCMTD1, PCNA, PCNX2, PCSK1N, PCYOX1, PDCD10, PDE11A, PDE4A, PDHX, PDIA3, PDK4, PEA15, PELI1, PEX11A, PEX3, PFDN1, PFDN4, PGLYRP1, PGRMC2, PHF11, PI4KA, PIAS1, PICALM, PIGC, PIGO, PIK3AP1, PIK3C3, PIKFYVE, PIM2, PITPNB, PKD2, PLA2G2A, PLAC9, PLCL1, PLEKHA1, PLEKHG6, PLGRKT, PLPP6, PLPPR3, PNO1, PODN, POLE3, POLR3F, POLR3GL, POMP, PON2, POSTN, PPARG, PPHLN1, PPIL3, PPM1D, PPP1CB, PPP1CC, PPP1R12A, PPP1R15B, PPP2CB, PPP2R2A, PPP4R2, PPP4R3B, PPTC7, PRDM10, PRELID3B, PRKAR2A, PRKCB, PRKRIP1, PRM2, PRMT2IP, PRNP, PRPF18, PRPF3, PRPF39, PRPF40A, PRR14L, PRRX2, PRSS54, PRXL2A, PSD, PSMA3, PSMA4, PSMC6, PSMD1, PSMD12, PSMD14, PSMD5, PSMD7, PTCD3, PTEN, PTGER3, PTGS1, PTGS2, PTK7, PTP4A1, PTPN12, PTPN2, PTPN21, PTS, PUM3, PUS7, RAB10, RAB13, RAB23, RAB2A, RAB8B, RAB9A, RABGGTB, RAD17, RAD21, RAD23B, RALGPS1, RANBP17, RANBP9, RAP1A, RAP1B, RAP1GDS1, RARS1, RASA1, RASA3, RASAL2, RASGEF1B, RB1, RBM14-RBM4, RBM18, RBM34, RBM39, RBM48, RBM5, RBMS1, RBMX, RBMX2, RCHY1, RCN2, RDH11, RDX, REEP3, REEP5, REPS2, RERGL, REXO2, RFC3, RFXAP, RHEB, RHOQ, RHOT2, RIDA, RIMS2, RIOK2, RMDN1, RMND1, RNASEH2B, RNF103, RNF130, RNF146, RNF170, RNF2, RNF7, RNMT, ROCK1, ROR2, RPAP2, RPL21, RPL22, RPL26, RPL30, RPL4, RPL5, RPL6, RPRD1B, RPS27A, RPS3A, RPS4X, RPS6, RPS6KB1, RPS6KC1, RRBP1, RRS1, RSL24D1, RSPH14, RTL1, RTN4, RWDD1, RXYLT1, SAMD9, SAMSN1, SAV1, SBDS, SBNO1, SCAMP5, SCFD1, SCN2A, SCYL3, SDC2, SDHB, SEC62, SELENOK, SELENOP, SEMA3B, SEPHS2, SERINC1, SERINC5, SET, SF1, SF3B1, SF3B6, SFT2D1, SFXN1, SGK3, SGMS1, SGPP1, SH3GLB1, SH3PXD2A, SHC1, SIAE, SIGLEC10, SIT1, SLAIN2, SLAMF9, SLC12A9, SLC16A10, SLC1A5, SLC22A5, SLC23A1, SLC24A2, SLC25A43, SLC25A44, SLC25A46, SLC30A1, SLC33A1, SLC35A3, SLC35D1, SLC35F5, SLC37A1, SLC39A6, SLC3A2, SLC45A2, SLC4A1AP, SLC6A17, SLC6A4, SLC71A1, SLC8B1, SLU7, SMAD4, SMARCA5, SMARCE1, SMIM17, SMIM19, SMO, SMPD4, SMS, SNAP23, SNRNP27, SNW1, SNX10, SNX14, SNX5, SNX6, SOCS1, SOD2, SORBS3, SOX13, SP110, SP3, SPAG1, SPARCL1, SPART, SPATS2, SPCS3, SPOCK1, SPP1, SPPL2A, SPRY2, SPRYD7, SPTSSA, SRGAP3, SRGN, SRP19, SRP54, SRP9, SRPX2, SRSF1, SRSF11, SRSF3, SRSF4, SS18, SSB, SSR3, ST13, STAG2, STAM, STAT1, STAU2, STK26, STMP1, STX11, STX1A, STX7, STXBP3, SUCLA2, SUCLG2, SUDS3, SULT2A1, SUMO1, SUMO2, SUMO4, SUPT20H, SWAP70, SYAP1, SYNCRIP, TAF13, TAF7, TANK, TAOK3, TARS1, TASL, TASOR, TBC1D15, TBC1D22B, TBCA, TBP, TBPL1, TCEA1, TCEAL4, TCF15, TCF4, TCN1, TDRD7, TENT2, TENT4B, TFAM, TGFB3, THUMPD3, TIAL1, TIMM8A, TIPIN, TIPRL, TLR4, TMA7, TMBIM6, TMCC2, TMCO1, TMED10, TMED2, TMED5, TMEM123, TMEM126B, TMEM167A, TMEM184B, TMEM225, TMEM236, TMEM254, TMEM63A, TMEM68, TMEM87A, TMPRSS6, TMTC2, TMX3, TNFAIP6, TNFRSF11A, TNNI3, TOMM34, TOMM70, TOP2B, TPD52, TPM4, TPP1, TPP2, TPT1, TRA2A, TRA2B, TRANK1, TRAPPC6B, TRAPPC8, TRDMT1, TRIM21, TRIM5, TRIP4, TRMT10A, TRMT11, TRMT5, TRNT1, TSEN15, TSHZ1, TSNAX, TSPAN12, TSPAN2, TSPYL1, TTC1, TTC28, TUT7, TXNL1, TXNRD1, TYW3, UBA3, UBE2A, UBE2K, UBE2Q1, UBE2V1, UBE4A, UBLCP1, UBQLN1, UBR2, UBR4, UBXN4, UCHL3, UEVLD, UGP2, UQCRB, UQCRC1, URI1, USP1, USP15, USP18, USP21, USP24, USP33, USP47, USP50, USP7, UTP14A, UTP3, VAMP7, VAPB, VBP1, VKORC1L1, VLDLR, VPS13D, VPS26A, VPS29, VPS37A, VPS45, VPS50, VSTM4, VTA1, WAC, WASHC2C, WBP11, WDR36, WDR72, WFIKKN2, WNT2, XPNPEP3, YBX1, YBX3, YME1L1, YTHDF3, YWHAB, ZBED5, ZBTB3, ZBTB33, ZC3H15, ZC3H3, ZC3H7A, ZC3HAV1, ZCCHC8, ZDHHC3, ZDHHC7, ZFAND3, ZFAND6, ZFP36L1, ZFR, ZFYVE26, ZMYND11, ZNF322, ZNF512, ZNF526, ZNF639, ZNF706, ZNF750, ZNF75D, ZNF764, ZNF846, ZNHIT6, ZNRF2, ZNRF4, ZRANB3, ZRSR2, ZSCAN2, ZZZ3

Column: 41598_2019_39220_MOESM2_ESM.xlsx-Table_S4-Table_S4_Differentially_enriched_probes_in_the_RISC_compartment_at_10h_post-infection_Only_probes_with_adjusted_p-value_0_05_are_presented
Caption: sets needed to be significant (adjusted p-value < 0.05) after Benjamin-Hochberg correction (Supplementary Tables **S1**)  Tables S1, S2, S3, S4, S5, S6, S6, S7, S8, S9
Genes (136): ABHD17B, ACADL, ACADM, ACTR2, AIMP1, ANP32B, ANXA4, ARMC1, ATP5F1B, BASP1, BCAP29, BCAS2, BLZF1, BNIP3L, C11orf58, C15orf40, C1GALT1C1, CACYBP, CCDC59, CCNC, CD36, CDC50A, CDC5L, CDK7, CEBPZ, CETN3, CHMP5, CLEC2B, CLEC7A, CPOX, CUL3, CXCL8, DEK, DENND4C, DLD, DMXL1, DNAJB14, DNAJC24, DPM1, DR1, DYNLT3, EAPP, EIF2S2, EIF3E, EIF3J, EMC2, EVI2A, FAM204A, FKBP3, FRG1, FXR1, GGNBP2, GGTA1, GHITM, GLT8D2, GPATCH11, HAT1, HEXA, HMGB1, HNRNPA2B1, HSDL2, HSP90B1, IBTK, IGSF6, IMPA1, ING3, KIAA1143, KLF9, KYAT3, LARP4, LIPC, LLPH, MAPK6, MRPL47, MT-ATP6, MT-CO1, MT-CYB, MT-ND2, MT-ND4, MTF2, NACA, NCK1, NCOR1, NDUFAF2, NOP58, NPM1, NSA2, OLA1, OSTF1, PABPC1, PDCD10, PDCD5, PFDN4, PHF11, POLR3GL, PPP1CB, PPTC7, PRELID3B, PSMA3, PSMC6, PTPN12, PTPRC, RAB13, RAD21, RAD23B, RAP1A, RBMS1, RBMX2, RIDA, RNMT, RWDD1, SCIN, SEC62, SERINC1, SLC24A2, SLC33A1, SLC39A6, SMARCE1, SNAP23, SNX10, SPART, SPTSSA, SSB, STAG2, SYNCRIP, TAF13, TASL, TFAM, TMED5, TRMT10A, UBE3A, UQCRB, USP33, UTP3, YWHAB, ZC3H15
